Paper: PMC11461190
Gene lists read by software from the paper's tables and supplementary files (Rummagene). Names were converted to human gene symbols, whatever the organism studied; row order is not kept.

Column: Table_1.xlsx-Sheet1-Gene
Genes (5): ASPM GLIPR1L1 MROH2B NHLRC1 SERPINA5

Column: Table_2.xlsx-Sheet1-Gene
Genes (22): AGAP3 ANKRD31 ARFGEF2 ARID1B ASB12 CSMD1 EPM2A GALNT18 HUWE1 KIAA0586 LHFPL1 NHLRC1 PCARE PDE3A RABEP1 RYR1 SCARA3 SCN11A SHROOM4 THSD7A TTN ZFHX4

Column: Table_3.xlsx-Sheet1-Gene
Genes (21): ASIC3 COL12A1 ENPP2 FNDC1 MAGEC1 MEGF8 NAALADL1 NEU1 NLRP5 NUP188 OCA2 OTOGL PCSK1N SCN5A SEC14L3 SLC1A2 SSC5D THSD4 URB1 WFS1 ZNF257
